Gene lists read by software from the paper's tables and supplementary files (Rummagene). Names were converted to human gene symbols, whatever the organism studied; row order is not kept.

Genes (155): TMEM254, SPAG1, TK1, CGNL1, SLC18A2, TNFRSF10A, SUSD2, CYP7B1, DGAT2, ZBED2, SLAMF8, TACC3, GSDMD, TCIRG1, COL4A4, RNASE7, PGAP4, VWA1, FLG, ADAM8, MKI67, E2F2, PALLD, STIL, MSMB, ABLIM3, WASF3, HPGDS, PLAUR, PARP14, PSME2, COL8A2, TYMP, FGF11, SOCS1, IFI27, ALOX12, ZC3H12A, TAPBP, ZC3H12D, TP53I3, PSMB10, RTKN, NICOL1, TMC6, DSC2, RRM2, MMP19, MYO10, SCCPDH, VPS9D1, HJURP, UPP1, APOL1, CLDN23, SAMSN1, GATM, IRF1, UBA7, CST6, CCNB2, CFB, NDFIP2, BNIP3L, FLT1, HAS3, CYBC1, ACOT11, CLDN1, CCL26, XAF1, NFKBIE, JAZF1, PALMD, BEX4, RORA, ARPC1B, CKS2, ST8SIA4, RTP4, EPB41L3, SLC46A2, DUOXA1, HRH1, AKAP12, MMP9, TPCN2, LRCH1, ADAT3, RNASEH2A, BIRC3, TSPAN3, TIPE1, PARP12, CISH, UBE2C, PTPN21, ZWINT, SHMT1, UBL3, FRAS1, ACER1, SCIN, NLRC5, PSMB9, EHD2, CTSC, CITED2, MFSD12, HS3ST6, AR, PARP9, RNF213, ESR1, SCEL, RMND5A, PRKCB, H2BC21, JAK3, TMC8, CENPN, DUOX1, TMPRSS4, CREG1, FBXO6, IKZF1, IFNAR2, CFI, NAP1L2, IL27RA, TNS4, MAP3K14, CDH3, IFI35, MELK, AKR1B10, KIF2C, GAS7, SGK1, LAT, ITM2A, SECTM1, PIK3CD, TNIP2, SOCS3, ARHGAP9, KNL1, MVP, HLF, PAOX, CDCA3, MMP28, ELMO2, DTX3L, TAP1
Column: Data_Sheet_1.xlsx-181_EoE_vs_AD-Unnamed_4
Caption: because the sample size was sufficient. Genes identified by different algorithms are shown in **Supplemental Data File 1**  Click here for additional data file

Genes (101): RRM2, SPRR2B, EHD2, FOSL2, PCSK5, PADI1, CPA4, ITGA9, GYS2, HRH1, CA2, MMP19, ELL2, SUSD2, SOCS3, BID, G0S2, IFI16, CLDN1, CWH43, UPP1, ACP3, TIMP1, PHLDA1, S100A12, FLG, SLC2A3, CD44, LOX, LILRB2, NCF2, STK17B, CD69, LY75, FCER1G, CSF2RB, LITAF, TMEM71, TPSAB1, GCNT3, ITCH, GAS7, TPM4, KITLG, CXCR2, CTSC, CLMN, BCL2L15, IL33R, PTGES, PRSS12, MFHAS1, RIPK2, CISH, ANO1, PMP22, GALNT5, GNLY, SYNPO2L, HYCC1, KATNBL1, KRT6B, DUSP10, AIF1, DGAT2, HPSE, LY96, CLDN10, ZNF185, DENND5A, TYROBP, SOSTDC1, FCGR3B, SGPL1, FOXE1, SRGN, H2BC12, IGFBP3, SOWAHA, SNX21, NAV1, AKR1B10, BCL2A1, PLAUR, MRC1, CXCL6, OSMR, SCEL, CCNB2, PLAU, ICOSLG, ITGAM, UPK1B, RDH10, CACNA2D4, SLC7A5, PLXDC2, VSIG10L, PLIN5, SERPINB4, SPRR3
Column: Data_Sheet_1.xlsx-124_EoE_vs_Asthma-Unnamed_7
Caption: because the sample size was sufficient. Genes identified by different algorithms are shown in **Supplemental Data File 1**  Click here for additional data file

Genes (1216): CHST2, FAM20C, C1QC, ARHGEF6, DGAT2, ZWINT, CD300A, PITRM1, KRTAP3-2, CALHM6, CXCL8, ZNF267, HMGB3, PTGES, FCER1G, NCF4, PIM1, INPP5D, CPA4, ALOX12, TYRO3, APBA3, EPS8L1, IL33R, CARHSP1, INPP4B, HAS3, SOWAHA, NAPA, SERPINB4, BTG1, SMC2, NCR3LG1, EXT1, GPX4, RDH10, GPR82, PABPC4L, ADAT3, SPATA31H1, ITPR3, PGBD5, CCNYL1, RFX5, MSMO1, TP53INP2, SLFN12, STOM, ENSA, CADM1, ZNF430, C12orf75, KCMF1, SNX16, TNFRSF11A, ADAM8, CEP72, NFKBIE, NGEF, NRXN1, CD209, PSTPIP2, PGLYRP4, PYGB, IFI16, ACOX2, RRM2, MVP, CFH, SH3PXD2B, SP110, HOMER2, CPPED1, BCL6, ETV6, CD96, SIGLEC6, PAOX, PLD1, VAV2, CRYAB, TRAF3IP3, SEMA5A, HNMT, CD86, IFITM1, CCDC50, ITK, TPSAB1, LGALS1, GSTO1, SH3RF2, EGLN3, MTMR1, ADAM10, RABGAP1L, GRK3, NUP210, MT2A, TMC6, TCIRG1, IFI30, ST6GALNAC2, ARMCX3, NAP1L2, SYNPO2L, MRC1, ZYG11A, BCL2L10, MTERF4, CLNS1A, PML, ZNF662, ZNF92, STAT2, PTCH1, RAP1A, PLSCR4, MACO1, ITGA9, A2ML1, RANGRF, CLDN1, PHF11, PIK3CD, EFHD2, GPR160, SUSD2, DAPK1, TMEM135, APOL3, IL10RA, TCF4, MTMR6, LCP2, P2RY14, SLC38A6, COBL, SCCPDH, MMP9, ZNF827, CCDC68, CD44, TFAP2B, MUC4, NQO1, CHEK2, LYNX1, FPR3, AGA, LAMP3, GYS2, ST6GALNAC1, MALL, TMEM106B, PDE4D, ENTPD1, SACK1E, ITGA2B, SRGN, PDZK1IP1, BOLA3, CRISP3, C12orf56, SYNPO, PARP12, WDFY3, ROBO1, KLHL24, PRRX1, PLIN5, SPINK7, ADGRE2, MDFIC, GSDMD, EPSTI1, RUNX3, MSRB1, UNC13B, ST7L, CLDN23, TMED8, PKP1, KLHL6, PELI1, PHTF1, MYOF, VDR, NHLH2, BCL2L15, TYMP, ABLIM3, NLRC5, CRYL1, WDR37, EPB41L4A, PCCA, CTTNBP2, SPTSSB, PHACTR2, TAP1, APOBEC3C, HLF, CFI, MSLN, KIF2C, SLC12A2, WFDC5, BCL2A1, EHBP1, HIPK2, RNF128, PSMB9, SECTM1, LRRC8A, SLAMF8, SIGLEC10, OSER1, CKS2, ARHGAP15, TOR1AIP2, ACP3, DDAH1, EPB41L5, RTKN, PRXL2B, NICOL1, BTG3, UBA7, PINK1, LRRC8D, PCSK5, RORA, RAB33A, VPS9D1, CCDC71L, C6orf132, MEF2D, MELK, PHLDB2, CENPN, PPP2R2C, DSE, EHD2, NFATC2, RNASEH2A, ARHGAP25, EMILIN2, DHCR24, NR4A2, SMURF1, HDAC5, TLE4, BCAT1, CD200R1, ADCY7, PDE4A, CKS1B, GAS7, CDHR1, C1orf74, UBE2H, CCDC88C, GGA2, FCGR3B, SLC16A6, EPB41, TNIP2, CDA, HYCC1, SLC2A3, FSTL1, SAMD5, PRSS33, ARG2, CNRIP1, GMFG, GFOD2, SLC16A1, EFCAB14, ZFYVE16, ARAP1, NSG1, AKR1C3, CEP290, ADAM28, CDK1, COX17, GLIS2, CD163, WNK1, SIRPA, DUOXA1, TPSB2, GLDC, MGAT3, RNF169, ARK2N, SLCO3A1, FAM3B, SLAMF1, CLIC6, ZNF416, ATP13A5, ATAD2, IFFO2, LIMA1, TRIM2, BTN3A1, RBP7, TNS4, KRT4, CMPK2, TMEM79, PGM1, AGTRAP, UBE2C, CDH3, AIF1L, ID3, SLURP1, SLC16A2, KYAT1, MLLT11, ALOX15, ICAM4, FEN1, CHTF18, TIPE1, MS4A4A, CD14, RAB8B, KLHL5, KNSTRN, PCSK6, SGPL1, SHMT1, CST6, VARS2, ZNFX1, GCH1, FOSL2, SF3B3, SCARA3, ATP6AP1, PTPN22, ARHGAP9, PRKACB, NTRK2, TMEM273, ELAVL2, STMP1, CNN3, TYROBP, ANKRD65, CALB2, SUN1, CA2, ANO1, CBX6, APOL6, GSTM3, ZSWIM5, S100A12, HS3ST6, MX1, CSF1, C3orf52, GTPBP2, MFNG, CMC2, TMPRSS4, TAPBP, APBB1IP, CRYM, HELQ, SIPA1L1, EPHA4, CDCP1, CH25H, ASB7, CLDN10, RNF24, WASF3, NUDT1, NTN1, ACOT9, RRAS, CGNL1, DOK3, SOX4, KIAA0513, CCND2, HPCAL1, ITCH, IL18R1, SLC46A2, ATP6V1C2, LAYN, CTSG, CHST7, BROX, SOCS3, FBXO6, CDV3, CCDC190, COPZ2, C1orf54, CHMP2B, SLC15A1, PUDP, BTBD7, RARB, VIPR1, MFSD12, IDS, CPEB2, RTP4, ITGA4, THBS1, MAPT, DDX60, MAB21L3, RASSF6, NLN, SUCO, SFXN1, ALMS1, PTPN7, GPR65, KCNH2, SFT2D2, IQGAP2, PKP3, NF1, PPP2R1B, RASAL1, RAD51AP1, PLAU, ABCC5, UBR1, PRICKLE2, UPK1B, ORAI1, DSC2, NAT1, VSIG10, RBMS2, UACA, GHR, UBE2G1, POLD3, TMED3, CYB561, PCP4L1, ADAMTS1, TSPAN12, PLXNA1, BMAL2, COL8A2, CD48, SLC25A37, ATP8A1, IFIH1, TMEM71, ADA, HLA-F, GPX3, ADH5, TNFSF13B, TMTC3, ATP11A, APOL2, BTK, DBR1, CCDC14, EGFL6, P2RY1, SLC30A7, MYOZ1, TMCC3, SPTBN1, DAPK2, CALML4, IFITM3, AIF1, KITLG, VASN, ARHGAP27, TRIM13, CENPW, PCLO, BNIP3L, SIRAL1, PLEKHG6, RNF182, NEK6, CIB1, C16orf54, SMCO4, RGS11, C1GALT1, LY75, PTBP3, HTR3B, SLC45A4, PFN2, CITED2, CCDC6, FOXE1, RGS1, GAB2, SLC26A4, ESR1, CSNK1E, DPY19L1, UPK1A, DPEP2, PSMB10, CTSC, CNST, RAI1, SPON1, ZC3H12D, CRYBG2, PTGR1, CCL26, ADAR, CADPS2, ARHGEF5, ZDHHC15, MOV10, UFD1, CDH26, AHR, NAV1, AKR1C1, NUCB2, MMP28, NDFIP2, ADAT2, SLA, SYNE3, MYEOV, DSG1, CYP7B1, TGM3, SDR9C7, C2CD3, LYPD6B, KRT78, CNTN4, BBOX1, HSPA2, MFHAS1, HS3ST1, PMAIP1, LAT, VSIR, IFNGR1, SLC16A9, IFI27, CYP2C18, AJUBA, PIK3AP1, OSMR, PRKCB, ATP8B1, TMEM176B, SPRR3, MT1HL1, LAT2, H2BC21, CXCL6, GPT2, BCL11B, CD3D, CYBC1, TMEM37, LRRC31, CCNB2, C3AR1, SPAG1, SLC6A8, COTL1, TNFRSF10D, CPA3, FER, PLAGL1, BNIP3, ESRP1, MR1, RPH3AL, SLFN13, STK17B, RBPMS, PPP1R16B, ZFYVE1, RMND5A, COXFA4L2, PGAP4, ELOVL5, ACOT4, PDLIM4, PLA2G7, NREP, KCNAB1, SYAP1, CYP2S1, VPS13C, DNASE1, SERPINE2, ST6GAL1, SOAT1, DOCK9, GATM, NUP50, DPYD, TAPBPL, COL4A4, JAML, MMAA, CD84, ACOX1, SOCS6, WDR26, ATP6V0A2, CYP4F22, NFE2L3, HILPDA, BLZF1, CAB39L, GPRC5B, MT1X, FLG, SSBP3, ENC1, RIPK2, SYTL5, LDAF1, TRPS1, FAM219B, IL15RA, TK1, PMCH, DIPK1A, BID, MAP1LC3A, SOCS1, SIDT1, EVA1C, TOR3A, PLAUR, DEPTOR, SAV1, CSF2RB, USP54, LAPTM5, DTNBP1, PITPNC1, CDKN2B, KIT, DUSP10, GSTA4, LILRB2, ATP11C, BMPR1B, C1QB, SHISA5, MMP19, GBP4, CLMN, CHI3L1, POU2AF1, SLC2A10, TPPP, TEX44, ZC3H12A, CHST15, MAPK13, PTPN21, MKI67, USP13, CD69, ARRDC2, ADGRF1, BPGM, RGS2, PRSS12, PI4K2A, SNRPG, MDK, CHST9, PDPN, XAF1, EPPK1, HDAC9, SPATA13, PDZD8, DUOX1, PMM1, CRNN, PRTFDC1, IFIT3, LTA4H, CAP2, OLAH, TOM1, CFLAR, LBH, GLB1, RNF213, PLCL2, CACNA2D4, IL16, MAPK3, ERO1A, FGL2, ZNF117, SLC39A6, MT1F, KATNBL1, FBXL16, IVL, SLC18A2, SGK1, IRF6, ACER1, ABTB2, XYLT1, C1orf21, PRIMA1, KCTD12, WIPF1, ACSL5, GRK5, WNT4, GCKR, LRRC20, MTSS1, ROR1, PHC1, IL13RA1, AKR1B10, CAPN14, RAB31, ST8SIA4, TRIM21, FUS, RUBCNL, PLOD2, DEGS2, ITM2A, KCNJ2, ARHGAP21, ADAMDEC1, RAB23, ITGAM, SGO2, RIPOR2, GADD45B, GOT2, ICOSLG, SULT1B1, ELP1, EDAR, ZNF185, CTSS, PARP14, SLC22A15, ETNK2, CASTOR1, TNFSF10, G0S2, RASAL2, CYP2R1, HSCB, ELMO2, ZNF254, ARHGAP26, KCNE3, SH3BP4, TEAD1, PLA2G3, FAM3C, STAP1, KNL1, TENT5A, SERPINA1, IGFL1, PCLAF, STRADB, FGF11, PADI1, TAB3, STIL, ETV7, SERPINB1, AKNA, CD1D, CDC42SE2, PLD6, CKAP4, CLN5, ABCG2, TSPAN3, SC5D, GPSM2, PALLD, CIMAP2, CFB, DOCK7, CLEC4A, EMC3, OSTM1, TNFRSF10A, TTC22, RUNX2, IFNAR2, ARHGAP18, SNX21, BNIPL, RAB3IP, CLCN3, GCNT3, ZBTB5, NRBP1, ZNF101, GCNT2, TPK1, SH3GL3, PHGDH, PMP22, PTK6, STX17, ZDHHC20, SCNN1B, FLT1, SCUBE2, KIAA0232, GNLY, EPB41L2, LITAF, TMEM132A, RDH12, FAM43A, LIFR, SMAD1, TMEM98, E2F2, MPRIP, RASA3, TMEM61, PIH1D2, CREG1, ME1, RNF207, SOSTDC1, SRD5A1, ZDHHC11, POSTN, PRKD1, HCK, TMC8, ABLIM1, DTX3L, GATA3, MAP3K14, PALMD, CEACAM1, THAP12, RNASE7, RIGI, EPS8L2, HLA-A, DENND4A, ITPK1, H2BC12, ADAMTS15, C9orf40, CD53, SPTLC1, TRAPPC3, MUCL3, PSME2, NPR3, ACBD5, NMI, IL13RA2, VWA1, ETNK1, FAM3D, BBOF1, HLCS, AFG2A, MSMB, SEC14L1, HIF1A, NCF2, TNFAIP6, SORT1, GDPD3, CRCT1, CXCL1, ST6GAL2, BCL2L11, MAOA, ELL2, ZC2HC1C, FETUB, COL6A5, TEP1, CDCA3, C3orf80, SLC13A4, SEMA4C, ASCC2, ICAM1, ANTXR2, UBE2E2, RGCC, RNASE1, KRT6B, VWA5A, PRXL2C, TBC1D20, BAK1, IFI35, TRIM22, CRTAC1, CCDC93, DHRS1, DUSP7, HJURP, RGS19, FUT8, FUCA2, DCP2, CYTIP, BIRC3, PLAAT4, SLC7A5, NXN, LYLDT1, IMPA2, PDHA1, UTS2, AKAP12, TARS3, CYFIP2, ZBTB44, ABHD5, ADAM12, HSD17B11, HELZ, AR, TRPM6, PLXDC2, PARP9, KDM5B, RAB40B, GATA2, HPSE, ZC3HAV1L, GBP5, BEAN1, KRT40, TRAF4, GID4, ZAP70, RAB6B, FRAS1, JAK3, UNK, LHFPL2, GPRC5D, ZNRF1, FBXO10, ELF4, C1QA, PLXNC1, PITX2, TUBB2A, MPZL3, PHLDA1, CD52, DUSP14, CXCR2, KANK1, RC3H1, IL17RB, SLC39A8, KRT32, EML1, LRCH1, RALGAPA2, RBMS1, LPXN, GRPEL2, PCMTD1, TMEM176A, CEP20, TIMP1, MAP7D1, MTHFD2L, RAP2A, TBPL1, PITPNM3, TMEM154, TNFRSF10B, SPACA9, VCAM1, CYP4X1, STING1, MET, DLG5, GLIPR1, USH1G, DENND5A, HEXB, MTMR3, LPIN1, HLA-C, SFRP1, CXCL16, SLC6A11, UBE2L6, PDIA5, AHCY, TMEM65, NEDD4L, CHL1, CMTM3, MT1H, ZBED2, IRF1, CIDEA, SNX24, CIITA, HSPH1, CMYA5, SLC6A15, ATF3, PARP8, TFPI, RILPL2, BEX4, TCP11L2, ZNF493, PTPN6, PAQR8, BSPRY, HPGDS, PKP2, DMD, ADAM9, NYNRIN, THAP2, TLR8, ERI1, APOBEC3A, GPR153, CASP7, CSTB, APOBEC3G, JPH1, BIK, CD40, CLDND1, RGS13, GSR, SFXN3, SBSN, GNG10, FNDC4, POC1B, FXR1, RNMT, GALNT5, LCOR, LOXL4, TIMM17A, SFTA2, SLC27A2, IL15, LURAP1L, SMPDL3A, IFITM2, TMOD3, SAMD4A, EYA3, CLC, FAS, WWTR1, HLA-B, SH3BGRL2, UPP1, TMEM254, GJA1, SEC62, MS4A2, HDC, LGI3, HRH1, ZNF532, HTR2B, CXCR4, CWH43, PXYLP1, IKZF1, RHOF, ALDH3B1, RASGRP1, RRAGD, GGH, CYP2C9, SDK1, SULF1, SIRT5, IL27RA, PDLIM2, STAB1, KLB, IFIT2, CAPN5, MT1G, CISH, SPRR2B, SCIN, SMIM3, CLDN4, CD274, BAIAP2L1, MARVELD3, SESN2, PATZ1, RFK, SAMD8, TUBA4A, RNF19A, TMEM41A, RIOK3, LY96, TP53I3, LOX, RASGEF1B, NAPEPLD, TSC22D2, ATP6V0A4, AIFM2, JCHAIN, FAABTP, SASH3, MIB2, WASL, HES2, YOD1, APOL1, SLC28A3, F13A1, ESYT2, LYN, FA2H, ZNF426, VSIG10L, DDX39A, NEDD9, TACC3, ARPC1B, UBL3, FOXQ1, CLU, CD300LF, IGSF11, TNFSF13, TPM4, SCEL, CA12, BOC, TRAF5, FAM110B, AIM2, ARHGEF37, RAC2, SLC6A14, ATF7IP2, GPR34, JAZF1, IGFBP3, PSMB8, TENT5C, EPB41L3, ZNF365, SAMSN1, ACOT11, MYO10, LGMN, LASP1, MGLL, SNX9, IGF1, TPCN2, ENTPD5, LONRF2, GPR183, CAST, C7orf57, ENDOU, GPR15LG, IL18, GPR143, ITGAE, FTH1, AMFR, MPEG1, GSDMB
Column: Data_Sheet_1.xlsx-EoE_human_disease-Unnamed_5
Caption: because the sample size was sufficient. Genes identified by different algorithms are shown in **Supplemental Data File 1**  Click here for additional data file

Genes (1047): PKIB, GPRC5B, SIX4, ZWINT, NR4A2, MT1G, NAP1L5, FHOD3, DNAH14, CA12, CEP290, MREG, OSMR, SACK1D, CHAC2, SORL1, TENM2, CEACAM7, EPB41L1, CCNB1, SERPINB2, EPHX1, NREP, BAG2, CALHM5, EXOC3, ENPP4, CCL28, SLC25A33, CLCN4, CD274, PVR, CYP4F3, ZNF655, SLC2A1, CANT1, LSM5, DNAI4, RYR3, LHFPL6, CNTRL, EDIL3, SAMD5, PLD1, SGK1, PRKD1, FANCI, PHACTR3, IFT74, OAS1, BST2, RAP2A, CAT, PADI1, SUSD2, DDIAS, DCBLD1, GLDC, LRRC32, RPL39L, CELSR2, LTA4H, ROBO2, FBXO32, ST7L, TNC, RARRES1, CXCL8, SH2D5, AREG, PLEKHA1, TM6SF1, TNFAIP2, SPRR1B, DIXDC1, CYP3A7, MYEOV, PROCR, HIP1, GATA3, RAD51AP1, HSPB1, TMEM131L, MTSS1, MCF2, WNT5A, LRP8, TMEM14A, CEBPD, CFI, GBP6, HSF2, SRPX2, CAMK2N1, ASAP1, ZNF202, NOD2, NFIL3, KCNQ5, DEPTOR, E2F7, FABP4, S100A7, RGS4, PGM2L1, TST, HEG1, RSAD2, FMNL2, TMEM71, ALDH3B2, EDN1, ENDOD1, MCTP1, GPX3, MT2A, GOLM1, MYRFL, PPP4R4, LRAT, SASH1, HEY1, ODAPH, GNL3L, CYP24A1, DPYSL2, NR2F2, ASPM, HTRA1, STMN1, SERPINB3, GPR160, NTN1, ZNF117, COL8A1, MKX, NCEH1, ACOT4, IRF7, KIF13B, PLAC1, NPNT, LOXL2, TSPAN8, BCAS1, DUOXA2, MAP9, BCL6, LIFR, ERBB3, PALD1, CGNL1, CYP2S1, SULT2B1, SLC39A8, PDE9A, PITRM1, HPS5, NUAK1, DOCK4, JADE1, CCNDBP1, GPX2, STAMBPL1, EXOG, ITGB6, TTC22, ISG15, SLC5A1, TNFSF10, ST3GAL6, HS3ST1, SERPINB1, STEAP4, AKAP12, C6orf132, ZNF652, LRRC69, FA2H, NCR3LG1, TCN1, STK17B, MBOAT2, KLHL7, ADAM28, CRCT1, ALOX15B, LYPD6, CH25H, SLC25A27, IFI6, GMDS, IL15, SMAD3, CYP1B1, KCNJ2, CEP72, LY6D, MALL, TLR5, BMAL2, ELAVL2, EMC3, CRAT, CEACAM5, PRR11, KLF2, INHBA, CLIC6, SFR1, PDZK1IP1, GRB14, C1orf74, ECM2, CYP26B1, FGF1, PLAC8, AADAC, SSX2IP, ZNRF1, CRNN, WNT5B, SEMA5A, DUOX2, MAOB, SIDT1, CTSB, PLSCR4, NPR3, PPARGC1B, LCE3D, SAV1, MX1, PHEX, CYSRT1, GLTP, ANKRD29, HELLS, MMD, ANLN, VGLL3, VNN2, GK, RARA, EHD3, TNNT1, AKR1B10, ALDH1A1, IFIT1, GYS2, NTRK1, GK3, SLC26A9, GCNT2, TGM2, BDKRB1, KCNJ12, SFXN1, CRABP2, ARL4C, SYTL2, FYRD1, CD59, FOXC1, FNIP1, GLUL, RASGRP1, CD14, ERVMER34-1, ASPH, CENPK, MAML2, OSBP2, STYX, NPM3, AFG2A, PCDH1, TBC1D9, LIMA1, MID1, IL1RN, S100A12, CYP3A7-CYP3A51P, MUC20, SLC45A4, PURB, C1QTNF1, LOX, TNS4, SLC43A3, LAMC2, KCTD12, PTPRE, FAM43A, SPINK7, PUS10, NAV1, LNX1, FAM216A, CYP27C1, EPHA1, GPATCH2, OLFML2A, PMEPA1, HILPDA, INPP4B, SLC13A5, ST8SIA1, TIMP3, SP4, HYAL1, NEDD9, SBSN, FERMT1, DHRS9, TUT7, QKI, TLE3, GART, SERPINF1, CHKA, KRT13, VSNL1, CACHD1, ZNF250, SPATA13, TNFRSF19, CISH, NEBL, SMAD9, CENPN, RPL22L1, TENT5C, CDKN2B, PPP1R14A, IL18R1, ADAM8, KCNE1, ADGRF4, RASSF6, CYP2C18, ATP2B4, CP, CALML4, SEMA4B, ATP6V0A4, ERICH5, BBOX1, P4HTM, DCLK1, TATDN3, SERPINB9, GCHFR, PDE4DIP, RASSF10, RCBTB1, STEAP2, AIF1L, POGLUT2, HLF, PWWP3B, CHEK1, PRTFDC1, ATP6V1C2, AKR1C1, CTSC, GPRC5A, KRT15, OSBPL10, FZD10, KCTD11, PTPRG, SAP30, SPRR2B, TOP2A, NUP62CL, TNFSF15, TFCP2L1, OTOGL, DLX2, SFRP1, NRP1, PLEKHG4, CHRNA5, GRAMD1C, NNMT, PPM1H, CDH26, MT1X, PSMB9, CLIC2, ZC3HAV1L, HAL, THBS1, NEK6, SPRR1A, FUT6, NDRG1, AXL, ACP3, SPAG17, PKIA, HPSE, ADAMTS1, PTGR1, ACKR3, PGAP1, GINS1, MMP1, TCP11L2, CALML3, ZKSCAN8, C3, ADO, KCNMA1, RUNX2, DZIP3, PLPP4, ADRB2, ROR1, SLC7A2, MAP3K4, GABRP, MLLT3, XPR1, SLC22A4, GEMIN2, UPK1B, S1PR5, C11orf96, CCNE2, HNMT, HERC5, WFDC2, ANO4, TFPI, SERPINB4, CCL20, TMT1A, UPK1A, AHNAK2, GPM6B, RASSF8, SLC46A3, KLHL29, SPAG1, RETREG1, ID1, EYA2, FJX1, RASL11B, CTNNB1, CYP3A5, IER5L, IFI44, EMILIN2, CXCL14, ID2, CLCA4, EPB41L3, XYLT1, HAUS6, VAV1, DLL1, ERBB2, CD200R1, LAMB1, MAD2L1, OGFRL1, KRTDAP, CCDC138, NFKBIZ, SLCO3A1, A2ML1, TUBE1, PAG1, BDH2, FAM110C, CEP83, LRRC8B, PTPN22, IFNLR1, ATP10B, MAGI1, GLIS3, SERPINE2, PPP2R2C, RAB31, NPIPB3, SLC28A3, MKNK2, CALB2, CASP1, FYB2, LRRC8E, L3MBTL1, TMTC3, COL6A1, GBP1, UGGT2, FAM217B, ETV5, SERPINE1, ST6GALNAC1, DPYD, HKDC1, SLC2A13, CALB1, FN1, SERPINA3, BMP6, PLA2G7, EDAR, PRKCQ, VEGFC, NECTIN4, MMP7, IVL, LMCD1, GJB6, CAMSAP2, TP53I3, PADI2, HSBP1L1, ATP6V0D2, RFC3, DNAH5, PDGFC, THBD, SP110, ATAD2, CLDN23, CAB39L, ANTXR1, ARSI, VCAN, SYTL5, HTR7, MOB3B, KIAA0040, KYNU, CDC45, TM7SF2, LOXL4, MBNL2, IL13RA1, MAP3K14, QPCT, ISCA1, AHR, ACSL4, RORA, IKBIP, ZNF367, ST6GAL1, PBK, BARX2, KIZ, B4GALT5, CCL26, HSD17B2, MAP2K6, ADK, ALG13, TRAF5, PNLIPRP3, SPINK1, PMCH, HTR2B, RXYLT1, PPFIBP2, EML5, ANO1, RASSF4, GLIPR1, PAK1, TLCD1, LGR5, BCL2L15, CEP55, DDHD1, CDH2, NQO1, ETV1, SEC14L2, GRHL1, HSD11B2, C1orf115, C3orf80, ANXA9, NUDCD1, IGFBP7, PTGS2, OIP5, PDZRN3, SPOCK1, AGR2, CLDN5, MOSMO, KRT7, SEMA4D, TIMP1, KLF7, NAGS, ANOS1, SNCA, CEP19, CENPU, RFLNB, CPM, IRS2, NSMAF, SPRED1, NUF2, KIF23, MN1, VGLL1, CHST11, EVA1A, RASEF, TJP3, CXXC5, B3GALNT1, EFNA4, ECM1, MAB21L3, MCM10, FST, IGFBP3, ECHDC3, OTULINL, COL12A1, ZNF365, VTCN1, ARHGEF26, SPTBN1, TNS3, SLC16A7, PDE4D, SKP2, TAF13, DEPDC1, PAQR8, GGH, VWA5A, CYP27B1, PTGES, CEACAM6, ENDOU, RAET1E, TAGAP, ZNF83, FBXO5, MGAM, FAP, CDK1, SOX4, ARMCX4, CDK5RAP2, MT1H, STAC, LRRK2, TP63, GDF15, KLHDC8B, SOX2, SLC41A2, CRISP3, PCDH7, ADTRP, EGLN3, GSTT2, EML6, AZI2, LYPD6B, UFD1, SORBS2, KALRN, DUOXA1, KMO, SLC49A4, CFB, CELF2, OAS2, SERPINB6, RHOV, CRACDL, EDNRA, CCDC169, TANGO6, NAP1L1, MAOA, PPP2R2B, EIF5A2, DAPK1, DEPDC1B, TGFB1, CFAP251, CNTNAP2, RNF168, SH2D1B, C1RL, LPXN, RHBDL2, FUT3, CKAP2L, PAPSS2, CKS2, RAB3B, TRIM6, SH3RF2, MPP7, FAM3D, ERAP2, LRRC31, NRCAM, RFXAP, SSBP2, ALDH7A1, FGF2, COL4A1, CXCL1, RND1, ARHGAP26, PPP1R3D, PARP8, TNFSF13, MFHAS1, VSIG10L, SLC26A2, CLIC3, SPIN4, ACOX3, KANK4, RBMS2, RHCG, HMGCS1, CFAP44, NEFM, P2RY1, ENAH, TFPI2, PRMT6, CCDC88A, GRK3, SUSD4, USP53, PBX1, GINS2, S100A8, NABP1, S100A9, SCLT1, SCNN1A, CADM1, SLITRK6, CBX5, SPICE1, NEFL, ARHGEF37, PHLDB2, DLC1, NSDHL, POU2AF3, SEMA6D, KLHDC7B, BDNF, PPP1R16B, LTBP2, PDCD1LG2, FMO2, MX2, GALNT2, CLNS1A, KANK2, ZNF239, MUC4, DHRS3, PTPN4, DUOX1, CLDN8, HSPA2, KRT6B, GUCY1B1, VAV3, EPHX3, CERS6, CEMIP, CGAS, DTL, TGFB3, DUSP6, CXCR2, PELI2, ELF3, ASAH1, PLPP3, BHLHE40, IL15RA, G0S2, HAS3, WNT10A, IRF5, MARS2, MT1F, IRAK3, RGS2, KLK13, AASS, GCNT1, CXCL6, CDA, RFK, HAS2, ICE2, SMCO4, PNO1, CDC6, PAK2, ERAP1, XAF1, KLHL8, RBL1, JAZF1, SLC27A2, TMEM158, SMIM5, HRH1, CDH6, DSC2, SCN9A, OSR1, ITGA2, TAF15, GRK5, SYCP2, GIGYF2, PIGX, PKP2, EIF4E3, IRF1, LEMD1, SPIDR, TENM4, SLC38A6, GOPC, XDH, BTBD3, SLC4A4, ALOX15, PPM1L, EML2, DUSP5, PAQR5, FZD8, P3H2, BMP2, RRM2, ASCC3, HSPB3, CMTM7, PARM1, VRK1, BBS7, LRP12, CCDC80, MYLK, CD86, ITM2A, IL13RA2, SULT1E1, SAMD12, PKD2, SCG5, TMEM79, GDPD3, DHRS2, GPR143, NT5E, PDGFD, KNL1, PEX3, STAT4, LDLRAD3, JARID2, ADH7, DAPK2, MT1HL1, LGALS1, JUN, WNT9A, CFAP300, CYRIA, PARP4, GNE, IFI44L, IFITM1, SACK1A, DPP4, N4BP2L1, FOXQ1, SOX9, SNTB1, ESF1, DENND4A, NEXN, GALNT12, PGBD5, ADRA2A, ABLIM1, INSR, LMO2, POU2AF1, PTHLH, SLC16A3, ASB1, FAM169A, SERPINB13, TMEM33, FGFBP1, ACOX2, SS18, C1orf21, NUSAP1, MARCKSL1, GNG4, NANOS1, TP53INP2, PXDN, TRIL, RABGAP1L, EFEMP1, ZBED2, CA2, DHCR24, TAF1A, UBASH3B, ITGAV, IFNK, IRAG2, CAMK1D, CAPN14, PGF, RAB27B, STS, THBS2, FRY, FAM171B, PSCA, BLTP3B, CYP2U1, KITLG, CLDN10, KNSTRN, FKBP14, MMP9, FAM107B, HSD17B12, VSIR, FAM149A, TMEM144, PMP22, CFH, ORAI1, NRARP, ATP13A4, DDIT4L, TRA2B, CSGALNACT1, SP100, FOXN1, CHST7, PRKD3, MPHOSPH6, CCND1, CNFN, CHST9, ZNF711, CDCA7, GAS7, ABCA1, APOBEC3A, NHERF1, MMP12, SLC7A8, NCAPG, EHF, SIRAL1, SLC26A4, CXCL2, SPRR3, MAN1C1, PHF20L1, RAB7B, CASTOR1, CASP7, TNFAIP6, TECR, TNFSF11, KIF14, S100A10, PLAGL1, PFKFB3, CD44, TGFBR1, KRT23, SLC15A2, CEACAM1, CHST6, MB, EPHA4, COPS8, PPA2, IRF9, COX7A1, GAS2L3, PDZD2, KCNE3, ZMIZ1, ELK3, MERTK, CMPK2, KIAA1217, SOCS1, CXCL17, LBH, BDKRB2, LYPD3, CSTB, VDR, ATP12A, FOS, ATF3, SOAT1, COL5A2, TGM1, MMP10, MXRA5, BIRC3, SLC26A6, OTUD6B, KPNA5, SERTAD4, GEM, SYTL4, TMEM38B, ADSS1
Column: Data_Sheet_1.xlsx-EoE_in_vitro-Unnamed_4
Caption: because the sample size was sufficient. Genes identified by different algorithms are shown in **Supplemental Data File 1**  Click here for additional data file

Genes (1273): VPS35, NPRL3, CD44, ADAT3, OPLAH, LPIN2, HIVEP3, AKR1B10, ANXA9, ESR1, AQP9, NAP1L2, TMC6, NEBL, ASPH, PGGHG, COMTD1, RELB, PUSL1, ZFTRAF1, IFNAR2, PHF19, SLC1A6, LSR, SPTBN1, NAA50, CREBL2, CYB561, ABRAXAS1, EPB41L2, FGD2, PGLS, STK4, CCND3, NUP210, PSMB10, TAB2, NADSYN1, GSDMD, NBR1, PRR5, APC, SLC38A5, ZNF436, BTF3L4, GPR27, CFI, CD47, NECAB3, ALG10B, RSBN1L, SCUBE3, CDC5L, CTSO, XG, WBP11, DNASE1L3, RHOA, CARHSP1, ATF1, GSK3B, ABCA8, ISG20, ABLIM3, PPP1R3B, BMP7, CLDN1, CNTN1, SCOC, RPRD1A, WDR4, LRRC2, ATAD3A, ERG28, GPR68, FANCA, PANK4, CEP120, PLCB3, DYNC2I2, ATP6AP2, USP36, NOC4L, C14orf132, SHMT1, TJP1, WLS, CDCA2, HELLS, BCHE, TCF4, UBXN4, SNAP23, TYMP, PPP2R3B, APPL2, BCKDHB, ITPR1, CRELD1, IRS2, BEX4, VAMP3, WDR62, TCIRG1, SOCS1, RHOBTB3, PTGS1, RPS6KA4, RAD23B, PSME2, RPS6KA1, PDZD2, CLCN7, EXOSC4, PHKG2, EML4, LRRC28, RAB2A, PPID, PIEZO2, SCIN, RAB11A, SH3KBP1, IL37, NABP1, ZNF148, SPIRE1, POLD1, S100A10, DEPDC1B, ARLN, BLOC1S6, PCDHB14, EHD2, MYO10, TCF7L2, SAMSN1, LETM1, HERC6, OSTM1, SLC7A6, TEPSIN, INSYN1, SLC5A6, ZNF513, UTRN, CTSC, KPNA2, LRRC17, MIB2, CAT, ARL5A, XPNPEP2, NLRC5, DTYMK, PTPN12, MAGI2, KIF4A, TSPAN6, TAP1, SLAMF8, AIDA, IDS, ZCCHC7, TMEM255A, DSC2, TIMELESS, DCN, L3MBTL4, RIF1, ADPRM, RASSF4, MED13, ELF3, CHD7, PRRG4, MCM5, ALDH16A1, NAPEPLD, TMEM43, RPS6KA6, QSER1, ITGB1, RIT1, WDR18, GFUS, PARP9, LY6G6C, SYBU, AKAP12, LRRFIP2, TRIM13, N4BP2L2, CALD1, FRY, RABL6, CLINT1, NDC80, FAM171B, ELOVL6, TPR, AGTR1, LPCAT2, RBCK1, LMNB2, BUB1B, TMEM50B, HOMER3, CHEK1, NF1, KMT5A, MAPRE2, CEP55, POLR2K, SAC3D1, BMAL1, BLMH, IL27RA, STYK1, TAF15, PACSIN3, ST8SIA4, SSBP2, ERG, CHAF1A, SLITRK6, BCL6, NIBAN2, MKI67, TRIM32, KCNMB4, AKTIP, MYO1G, STS, IRF1, APOOL, TIMP3, DAZAP2, LACC1, PRR11, DHRS13, CORO1A, NAV3, UBA7, PXDN, PPP2R5B, EPB41L4B, SERPINA12, NT5C, HSD11B1, MAP4K4, DUOXA1, COG7, CCSER2, NOD2, CFB, ZC3H12A, IFI6, MYO1F, GOLGA7, CD55, EPHX2, PTGFR, SNX20, DCTN4, TELO2, ABCB8, RLIG1, NAPRT, MAP3K14, EIF5A, RNPEPL1, RNF146, CCR7, F3, PRKCH, CCR1, F2RL1, MCOLN3, PPM1A, KLHL17, GLCCI1, WDFY4, GFM2, SLAIN2, ACER3, NOTCH2, GTPBP8, EIF4E3, TUB, RNASEH2A, GRK6, ZNF618, ITSN1, SCARB2, TIMP2, TMEM9B, SELE, TBC1D10C, TMCC1, CHD9, BCAR3, OSGIN2, PARVG, RBM48, GJC1, NCOA1, GRAMD2B, ZRANB1, CNKSR2, COL4A4, VPS9D1, FLRT3, CCNB2, GNPDA2, KIF18B, EGR1, PECAM1, ARIH1, RASSF7, TOP2A, PIK3R1, LYVE1, OLFML1, RER1, RAVER1, ESYT3, TLE1, FBXO8, NEGR1, LCE1E, UST, TUG1, FKRP, MYO5B, STX17, FLG, CARM1, SMCHD1, RERG, MON1A, SLC52A2, HDLBP, UBL3, HRH1, RNASE4, GAS7, RGS22, S100A2, SERPINB7, HACL2, GNAI1, NRP1, FAAP100, TMED2, MPHOSPH9, CCL17, PSMD11, IGDCC4, EDIL3, ORC6, CTSK, ZWINT, MVP, PID1, CCDC61, SLCO2A1, FIBIN, KRT6A, TMEM200A, CLN6, KRT16, SCO2, ISG15, SAMHD1, TNFRSF1A, ZBTB42, LMBR1, RANGAP1, VKORC1L1, HECTD1, ATAD3B, PAQR4, GJB2, ITGB4, CCL18, DEF6, HPGDS, ALDH4A1, ABCA6, CLDN23, RSRC1, PBXIP1, SPINK5, LZTS1, GSPT2, ELMO2, SVEP1, ARID1B, SORBS1, RPS6KB2, POF1B, GPR171, ORC5, LYNX1, PLD1, SVIP, PRKAB2, PRSS12, NUFIP1, UBE2J1, SCEL, THY1, PNRC2, SLC12A4, TNFSF10, ZBED6, PKP4, DUOX1, LTAP1, PDE3A, DHX36, CDK2AP2, KLK5, MGP, ACOT7, SGPL1, EMCN, PSORS1C2, MED26, SH3BP2, MTG1, GPX2, MSH6, TMEM120A, TNIP2, DICER1, ABHD6, CLIP1, EMX2, TK1, TMC8, UBE2C, SCCPDH, MAP7, NSF, SCAND1, FANCI, TRAPPC14, SYNE1, MELK, TSPAN3, TNFRSF10A, SLC35F5, PSIP1, SGCB, MED30, PICALM, HTRA3, ZNF785, EIF4EBP1, GFER, PRKCB, CNOT8, AKAP13, NXT2, C19orf25, TNC, RORC, PLPP3, SLC31A2, TULP4, ITCH, LGR5, BICD2, GDE1, CGNL1, NRTN, ARPP19, PTP4A3, KLHDC10, PML, IBA57, GAN, LRCH1, CDCA5, USP15, DOT1L, YARS1, EPB41L3, BHLHE41, SMARCA2, DGAT2, DTX3L, KREMEN2, RWDD2B, E2F3, SLC38A7, PALLD, ACOT8, CYP26B1, ACSS3, FXR1, PIK3CD, CCDC85A, ASAH1, NAALAD2, NAMPT, PLEKHB2, TRPM1, ATRX, PGR, NAA10, ZNF707, BMPR2, PGF, MMP16, TSPYL5, C16orf95, OSBP, ECT2, MBD3, BRCA2, KLF4, STAT1, PARP10, MPDZ, PSRC1, NUCKS1, CTTNBP2NL, TRAM1L1, TMEM267, ARMC6, TEDC1, IRF7, HIBADH, WASF3, ITGB6, CCL26, RNF180, TBL1XR1, MUC15, RAB14, ZBTB43, CASZ1, PHYKPL, RGS14, PTCD2, MRPL12, SPEN, IL18BP, TMEM254, C3orf52, ARFGAP1, ITM2A, HSD17B1, TCEAL7, BRCC3, CYP2J2, PRRG3, DNPH1, RIPOR3, USP35, GALE, FHIP2B, USP47, PPIB, ARHGAP18, CCNA2, SCRIB, UGCG, IRX4, SYNE2, TAPBP, PSAT1, RBBP4, RRM2, SGCG, CAMK2D, SOX5, ANKRD6, NFKBIE, ACADL, AAGAB, OGN, TIPE1, BACH1, PSD3, ACER1, CDCA3, AADACL2, DCLK1, KIF14, APOBEC3B, NAP1L3, CYP39A1, TOP1, LMO4, STXBP6, HOPX, KNL1, DHRS12, COBL, IRF3, TROAP, AK2, ANGPTL4, MZF1, ITPKC, LNX1, FHL1, GTSE1, BEX5, OTUD1, FOXN3, NRBF2, SPART, MED16, PAFAH1B1, SAPCD2, CARD10, RAC1, CCNG2, CD320, ABRAXAS2, GSDMC, SMARCE1, KRT23, COL18A1, RAB29, PNKP, ADH1B, AURKAIP1, SLC38A9, ZC3H12D, OSR2, FABP7, CCDC80, UHRF1, POLQ, BCL3, MIMS2, MSMB, NFKB2, NR2F1, RABEP2, CHMP4C, PDCD6IP, MTFR2, DSG3, TOB2, TRIM23, AR, SRGAP2C, RAPGEF4, SPR, PHLDA1, NDUFS7, SLITRK4, TPM1, HOOK1, IFI35, GFRA1, ARHGAP45, PLEKHJ1, TPI1, DNAJA4, ORMDL1, MAP3K8, GALNT12, WIF1, IGSF10, BCAR1, BUB1, DDHD1, ATF6, HS3ST6, FDXR, PCDHB6, ITPRID2, COP1, CP, OMD, ALS2CL, IL17D, ANKRD11, RAI2, SPATA6, RORA, ID4, GATM, SAV1, PRNP, IPO13, LAMA2, PSMB9, CYP7B1, DKK2, PI16, TIMM50, ALDH3A2, LAMP1, RECQL4, MED25, GRWD1, RBM4, ARHGAP9, MSRB3, PLP1, RBM8A, RAB6A, EHF, EFHC2, FRMD6, SLC46A3, HGS, ZDHHC12, LHFPL6, FNDC1, SEMA3F, YIF1B, LMBRD1, SELENOO, APOD, IL7, NUDT22, RGS12, DMAC2L, PCLAF, PGAP6, PCNP, GNS, MEIS1, PARD3, FCHSD1, KPNA1, PGAP4, GMIP, PSMD10, TSPAN8, FAM53A, BATF3, TET3, CDC42EP5, FRAS1, F2R, MICAL1, PTAFR, JAK1, CENPF, SLC19A1, IQGAP3, RDX, SELENOP, FBLN5, ARL2BP, CFLAR, SCAF4, COBLL1, MTFP1, KIF23, ARHGEF26, ROCK1, GABARAPL1, RUNX1T1, TGIF1, BRD10, WDR26, LEPR, COL6A6, SEC63, CYBC1, CAPG, C2CD2, ERMP1, MICALL2, NFATC2IP, PPP1R21, ATP6V1A, PDE8A, MAP3K11, KCNAB2, GXYLT2, SLC18A2, COLEC12, RNASE7, TRIM4, CDT1, NEK2, FKBP7, SAP30BP, DUSP5, ZBTB6, CASK, MED6, MST1R, FOXD1, TPBG, PARP12, TMUB1, MPZL2, ZNF277, PITPNC1, RAB15, MMP28, TMEM161A, C1orf159, URI1, SGPP1, COCH, JAK3, STOML1, MMP27, FGD3, COL27A1, ZNF704, RAB1A, ZEB1, CEP135, NUF2, TNPO1, CD1B, CPQ, SPTLC3, STARD10, KYNU, TSPAN5, PCED1A, IL38, WAC, SRSF5, CDYL, RGMB, SLIT2, EPHB1, LTF, RHCG, ADGRL1, HSP90AB1, ALS2, CPE, CARD18, ANGPTL1, CDC42BPA, PSAPL1, SUZ12, NICOL1, RAB5A, APEX2, CXCL2, PLAUR, ENTPD6, KRI1, SDC2, HELZ2, FBXL6, CCNB1, FLT1, SCP2, FLG2, IL20RA, NSD2, SOCS3, NPIPB3, TNFRSF14, APPL1, CORO1B, ITFG1, H2AJ, ABHD10, GNAS, TACC3, MATK, PALMD, DNAJB9, PSEN1, TGIF2, TANK, TTK, CDC20, ARFRP1, CTSV, EGR3, CITED2, ZBED2, VSNL1, C1QTNF7, RPAP3, CTU2, RGS1, PRP4K, TRIM47, TEX10, MYH14, SPRR4, FAM107B, ACTR3, DDX17, CCSAP, CYBRD1, DNAJB4, LRFN4, BAIAP2, PDGFD, LRP8, TXNIP, MECOM, PAOX, AURKA, HDGFL3, SCD5, HAS3, ALDOC, SLC25A19, SF3B1, LRCH4, LOXL2, NDE1, AP1S3, MED23, UBE2W, LCE1B, LYPLA1, USP46, FOXO1, TCOF1, ELMO3, CRYZL1, MFSD6, ANG, USP16, NOSIP, KLHL5, PAIP2, MACROD2, KDM6B, FOSL1, MFSD12, SKIC2, HEXD, USP34, SUSD2, H2BC21, RERGL, FBXO6, IL4R, NMNAT3, ALDH5A1, EPN1, SHMT2, VPS37A, HNRNPU, EXOC3, RAB11FIP1, TFEB, PIGY, CREG1, DENND1B, KDM5C, IGFL2, TP53I3, HPGD, MED28, FGF11, PRSS53, DEGS1, KLHL24, GALNT1, KRT80, CDC25B, TRIL, THUMPD3, ZDHHC9, NEK3, SERPINB2, SLC4A11, GALNT6, ANP32A, VWA1, ADAMTS12, CORO7, CYLD, OLFML3, IFRD2, ELAPOR2, ASPM, ADAM8, CFL2, NUS1, TNS4, NEXMIF, ARMCX4, SBNO2, NDFIP2, BNIP3L, ALDH1A1, MMP12, NFIB, S100A7A, ZNF777, ALOXE3, SGK1, COL8A2, KIF20A, ZNF567, FAAP20, TPCN2, JADE1, LTB, STIL, MEGF9, HLF, MRTO4, APP, CAPRIN1, LRFN5, AP3B1, RHOJ, AGA, VTI1B, GLT8D2, FH, TPD52, GINS1, RHBDD3, FAM120AOS, ALOX12, XKRX, PTTG1, ARFGEF1, MFAP3L, ECM2, ISM1, HEATR3, LCE2B, ANKRD9, PRSS22, PARP14, SIPA1L1, JAK2, ATF7IP, PSKH1, TMEM230, SWAP70, CTBP2, SMARCA1, SECTM1, LTB4R, ESPL1, ELP2, ABCA9, TNFRSF12A, PYM1, CNGA1, CSNK1A1, LCK, FAM149A, SLC11A2, PTPN21, SLC37A4, F12, RAB31, IKZF1, ANPEP, HJURP, KPTN, IRF9, NUP58, MAP1LC3B, ROGDI, CNIH4, SRPK2, ZC3H7A, IFT57, NDOR1, ZMYM6, WDR90, NCAPG, CMTM6, LAPTM4B, LAT, ARPC1B, ZFPM1, HAVCR2, SIRT2, ENDOG, GAPVD1, XAF1, SPAG5, SBNO1, ZGPAT, LSG1, GREM1, KDM5A, PACC1, SNTB1, ZNF668, TSR3, SF3A2, TCEAL3, PAFAH1B3, AHNAK, ACAP1, ZNF512, LIMS1, CDH3, ABHD5, EID1, PTPN11, KIF2C, FBXW7, TMEM170B, PLN, ANKDD1A, CENPK, IFI27, EPHA4, ZMYND11, TMEM237, GRHL1, FARSA, FGFR2, MLLT10, UPP1, PKIB, BCOR, CHP2, MTERF2, FOXM1, BIRC3, MIER3, UFL1, BFAR, DEPDC1, FASTKD1, PNPLA8, EDEM3, ZBTB48, GDI2, ADAM19, BMP2, STK11, UBXN7, ANKRD13C, CDK10, IGFLR1, FERMT2, KRT77, PLEKHG1, PCGF5, RANBP9, FBLN1, PPIL2, GLRB, CAPN7, CST6, NCK1, ARFGEF3, BTC, METTL1, MAL2, FGR, ACSL1, SPAG1, CIMAP1B, PRC1, AK1, AURKB, SNX27, MERTK, MKRN2, SH3BP5, FAM234B, NCLN, RMND5A, CISH, GTF2F2, MMP19, PXK, COG4, METTL26, ST14, CKS2, ZBTB17, RNF213, ARPC5, RTP4, H2AX, GLRX, SERPINB1, GART, MTMR2, ZNF227, MACF1, MMP9, FANCD2, OCIAD1, PELI2, C5orf46, CCL22, STK38, REEP4, EIF3F, NGLY1, JAZF1, IDE, SLC25A23, SLC46A2, RNF145, BCKDHA, ABCA7, APOL1, SSPN, MTUS1, SRA1, SUV39H1, TMED4, ATRN, XRN2, LINS1, RETSAT, CANT1, PAXX, WNT5A, NUSAP1, RTN4, GPHN, MACC1, CENPN, CTNNBIP1, ZFYVE21, SMPD2, RDH11, E2F7, TRAPPC11, ADGRF4, ATP2B1, NID1, GZMB, ACOT11, UBA6, RTKN, SCAF11, LMO7, CD34, SYPL1, ECSIT, IL6R, HOXA10, GPLD1, C1QTNF1, TSPAN17, GJB6, PGRMC1, HACD3, SCAMP1, SACK1A, RHBDF2, SELPLG, HSDL2, CRLF1, CBLC, ZNF134, FAM135A, E2F2, TBX15, TMPRSS4, ABCC3, KPLCE, FUOM, DLX5, IGFBP5, KIAA1217
Column: Data_Sheet_1.xlsx-AD_human_disease-Unnamed_4
Caption: because the sample size was sufficient. Genes identified by different algorithms are shown in **Supplemental Data File 1**  Click here for additional data file

Paper: PMC6879454 (part 1 of 2)
